Gene lists read by software from the paper's tables and supplementary files (Rummagene). Names were converted to human gene symbols, whatever the organism studied; row order is not kept.

Genes (6): BAK1 BAX BCL2 BCL2L1 BCL2L11 GAPDH
Column: ol-12-04-2463.nxml--Gene
Caption: (Roche Diagnostics GmbH). The sequences of the primers and UPL numbers are shown in **Table I**  Gene-specific primer sequences and UPL probe numbers used in quantitative reverse transcription-polymerase chain reactionGAPDHForwardReverseBCL2BCL2L1BAXBAKBIMCYCD1cMYC

Paper: PMC5038487
